Paper: PMC5137326
Source: Rummagene, which extracts columns of genes from supplementary tables. Genes are given as human symbols even where the study used another organism, and not in the table's order.

Column: main.nxml--Gene
Caption: to the associated article [2] for detailed methods (Table 1, Table 2, Table 3, **Table 4**)  Association results for inflammasome polymorphisms in melanoma patients stratified for histological tumor type. Gene symbol, polymorphism identification number (SNP ID), p-values adjusted for sex, age and ethnicity are reported for three comparisons: superficial spreading melanoma (SSM) versus nodular melanoma (NM), SSM versus lentigo malignant melanoma (LMM) and SSM versus melanoma “in situ”. Statistically significant values are indicated in bold characters. nd: not determinedNLRP1NLRP3CARD8IL1BIL18
Genes (5): NLRP3, IL1B, IL18, NLRP1, CARD8
